Paper: PMC11648907
Gene lists read by software from the paper's tables and supplementary files (Rummagene). Names were converted to human gene symbols, whatever the organism studied; row order is not kept.

Column: pnas.2417390121.sd01.xlsx-Proteasome_subunit_quant-Gene_Symbol
Genes (35): ADRM1 PSMA1 PSMA2 PSMA3 PSMA4 PSMA5 PSMA6 PSMA7 PSMB1 PSMB2 PSMB3 PSMB4 PSMB5 PSMB6 PSMB7 PSMC1 PSMC2 PSMC3 PSMC4 PSMC5 PSMC6 PSMD1 PSMD10 PSMD11 PSMD12 PSMD13 PSMD14 PSMD2 PSMD3 PSMD4 PSMD6 PSMD7 PSMD8 PSMD9 UCHL5
